Paper: PMC5670244 (part 19 of 24)
Source: Rummagene, which extracts columns of genes from supplementary tables. Genes are given as human symbols even where the study used another organism, and not in the table's order.

Column: 41598_2017_15221_MOESM6_ESM.xlsx-GlattOut-Unnamed_243
Caption: The constructed network contained 21**5**  Supplementary Table 5
Genes (200): LMTK2 TASP1 NKIRAS2 ZBTB7B RAB18 ITPRIP SUSD6 VCP ENOPH1 RAB11FIP3 TIGD2 NBEAL2 KIF13A ST3GAL2 ZNF649 RNF24 RAP2C PPP1R15A PIGO DCAF1 RNF130 RP2 TRIM16 TSR1 MYO1F ZNF117 METAP1 SPI1 ZNF146 THOC5 SLU7 TMEM59 TBXAS1 MRPS30 RPL19 NIN SRGN MED24 NADK RBMX SYK USPL1 TSG101 TM2D2 TAF10 KRABD5 WDR11 SKA2 NFIL3 JDP2 ZNF586 PURA TP53INP1 NFATC2IP TREML2 LRP10 RNASEH2B NECAB2 NCF2 USP12 PRKACA RPP30 TBC1D1 IFITM2 USP15 SRFBP1 RGS2 TRIM25 LIG3 POLR1C ZNF746 UBR2 FBXL20 MCCC2 XKR8 NOP56 PRKCQ RAB33A NSUN7 RIN3 HSDL2 KDM6B RGL2 THAP2 LILRA2 MAP7D3 ZBTB39 RBP7 MAPKAPK5 MRRF HEATR5B MKNK2 WDFY3 RBM23 MRM3 RPIA RAF1 NTNG2 ZFP62 OXSM RALB GMPR2 TULP3 UBE2B POLR1F NUP54 TMCC1 TADA1 TKT HIRIP3 TMEM127 SDCBP RAB1A ZNF3 SP140L MRPL19 TSPAN31 TAF5L SLFN12L OAZ2 ZNF691 TIMM50 RASGRP4 ZNF195 UBN1 SLC9D1 RRAGC SFXN1 NEK1 RXRA RAD51C WDR1 YPEL3 RAB7A P2RY13 SELPLG ZBTB9 FAABTP TIMM21 RAB5B SLC19A1 HNRNPK YIPF1 RAB3D TMEM11 NEMP2 OSBPL2 TADA2B MYL6 RCN2 PPP1R3B PPM1F PKN2 MYO9A HS1BP3 KCTD2 PJA2 SHQ1 XPO6 MPP1 TBC1D14 VMP1 SACS TMX2 TMEM71 GRB2 PTAFR RAB31 RSBN1L FHDC1 MBP NVL GLS SEMA4B PINK1 WDR46 STARD4 VGLL4 HEATR1 S100A6 IGF2R MOB3A PTPRE NDEL1 KATNIP KIAA0040 NAA15 ZNF22 SLC2A3 RBMS1 SLC12A6 THUMPD1 TUBE1 YARS1 PRKCD GLIPR1 POLR2M TOPORS PILRA HSPA6

Column: 41598_2017_15221_MOESM6_ESM.xlsx-GlattOut-Unnamed_245
Caption: The constructed network contained 21**5**  Supplementary Table 5
Genes (185): EP300 SH3BP5L WDR12 STAT3 PACSIN2 NUFIP1 SOS2 FLII S1PR4 S1PR1 RBM23 RAC1 XRCC4 PXN TSG101 UBN1 IDS TRAF3IP3 KIAA0232 PRKAR1A USP32 RFC1 NCSTN UIMC1 NBEAL2 IARS1 TBL1X TDP1 MCCC1 TBC1D30 TMEM164 XRCC6 SELPLG NT5C2 RCOR1 TM2D2 TOMM70 MSL1 TNFSF10 MPZL3 SIDT1 UBAP1 RRAGC HEATR6 PPP1R10 TOPORS UPF2 KIAA0753 TCF19 WIPF2 RASGRP4 NFE2 ZBTB40 MOCS2 VPS4B OGFR ZFAND1 TNFRSF1A ZBTB9 POP5 N4BP2 RNF149 NFIL3 XPO4 CEMIP2 TMBIM1 TMEM138 RAD51B SCAMP3 GNAI3 RNF170 TBC1D10B MTCH1 HSD17B11 STARD3 PREX1 SPI1 LPIN1 IFNAR1 SAMD8 SC5D RPL23A MRS2 SMARCAL1 ZNF217 SEC14L1 KANSL2 UTP15 PITPNA LRRC4 TMCC3 PSME3 SRA1 POLR3D TP53INP1 TTC39B RRM2B ZNF516 SLC25A32 YY1AP1 PLXNC1 YIPF3 KDM4B WDR27 TLE3 MARK2 TRIM16 PAN3 ZNF91 LRG1 PADI2 RARS1 RBBP9 NEU1 NFAM1 SLC20A2 TYW1 RAD21 MEFV SPIN3 GSK3A SLC16A3 TMEM14B NAA30 WDR47 RABEP2 RAB33A RIT1 SUSD6 SBNO2 METAP2 ZMAT1 TMEM192 REM2 HSPA1A WWP1 SESN2 RASSF3 UBE2R2 NADK ZNF420 KIF20B PTPRE H2AC18 STAT6 NCBP1 ZNF622 LILRA6 ELP1 RPUSD4 PINX1 RAB31 PINK1 NMT2 UMPS CNOT9 NIPBL FBXO21 NEMP2 SIRPA GLIPR2 RPL36A ZFAND3 TYW3 TSEN34 REXO2 MAPKAPK2 KBTBD2 RAB35 TGFA RMND1 LAMP2 STXBP2 TALDO1 NRBF2 ZNF320 MIER1 HLCS ZNF287 RAB3D TIMM21 GMIP OSBPL2 ZNF839 SLC11A1

Column: 41598_2017_15221_MOESM6_ESM.xlsx-GlattOut-Unnamed_247
Caption: The constructed network contained 21**5**  Supplementary Table 5
Genes (188): HEBP2 NACC2 DENND11 UBAP1 UFSP2 REPS1 HSPA6 FOXO4 MEGF9 NFX1 RFC4 SEMA4B THRAP3 TNFRSF9 GMFG RABL2B NFIL3 VAMP4 USP32 SF3B3 ZNF34 SPICE1 TTN POMGNT1 SDCBP PPIE RAF1 PCMTD1 TMED3 NEDD1 RBMS1 RAD23B IFNGR2 TUBA4A TFEB TMEM88 GNAI2 CFAP44 ZNF451 SACS RINT1 TMF1 ZFAND3 BLTP3B TBCK MTFMT VPS4B TMCC3 NUP214 PITPNA TM6SF1 RNF40 PYGL SETDB2 ZDHHC18 TRAF5 RPS6KA1 RAB7A RPL7A LRRK2 SPOPL NCBP2 SRA1 SLC26A2 MPP1 ZBTB25 MRPL9 NBEAL2 SUPT16H SUPT7L TET3 ZNF141 NPEPPS PARP2 TRAP1 POLR3A SLC35A2 KCMF1 MCTP2 TBC1D19 YPEL5 RASA3 UBXN2B UNC119 MVP IFITM2 OSBPL2 CILK1 ZNF92 ZBTB4 LRP10 PPP1R10 NRDC TMEM164 NSMCE3 SLC16A3 LAT2 ZNF681 UBE2B ZNF217 SDAD1 ZNF200 NAA25 RASGRP4 NUAK2 KMT2E SLC12A9 NOP58 OPA1 HSDL2 MAEA SRSF8 USP13 STX10 TIMP2 TPP2 STX3 EPS15L1 PURA MRPL3 NFE2 ZNF646 PTAFR NOB1 SLC25A38 TMEM135 SAMD4B RGS19 KLHL21 PKN2 RAD54L2 TRA2B TP53INP1 RRM2B RASSF2 MGRN1 FBXO38 RBM22 SUSD6 HMG20A PPP4R2 WDTC1 PDCD5 SMCHD1 RNASEH2B NAGK GNG10 PRKCB PTTG1IP RNF185 RBMX RGL2 XPO6 STX4 SAMM50 IL17RA LPIN1 YPEL3 KIFAP3 ULK1 SNN POGLUT3 ZNF641 KDM4C PRKAR1A MBOAT7 RNF13 PACSIN2 RHOH RRAGD RXYLT1 RAB33B SNX3 TBC1D1 TNFRSF1B PRKAB2 PELI1 TNFRSF1A RANGRF TCEA1 SCAP ZNF124 ZBTB34 TXN TARS3 REPS2 SLC12A2 SERTAD1

Column: 41598_2017_15221_MOESM6_ESM.xlsx-GlattOut-Unnamed_249
Caption: The constructed network contained 21**5**  Supplementary Table 5
Genes (187): ZNF675 RILPL2 WDR75 TRMT11 CMTR2 CARMIL2 ZNF568 AREL1 PSEN1 THUMPD3 ZFAND5 TGOLN2 POLR3C PDHB SRGN H2AC18 ZBTB4 KIF13A LRTOMT TCEAL1 TMEM209 HACE1 NIT2 VPS52 TRIM39 UBXN2B SMARCAD1 MRPS18B UBE2H HNRNPK MRPL30 MYO1F PTBP3 SCMH1 SNRNP40 SULF2 RPP21 R3HDM4 ZNF234 MAP2K3 ZBTB9 ST6GALNAC6 IL6R PECAM1 NCF4 RILPL1 TOP3A REM2 PPM1B TMEM43 ZZZ3 SIRPB1 RRN3 TSG101 TTLL1 RASGRP4 GPBP1L1 JPT1 GRB2 TMEM127 TFE3 SRPRA RTF1 KRR1 REPS2 IFRD1 NCBP1 SLC30A4 HTATIP2 TNFRSF1A SEMA4B TREML2 NR3C1 TBL1X ZBTB25 SNX13 USF1 RASSF2 SUPT4H1 MMADHC UBN1 WDR46 HSPA9 IFNAR1 ZBTB35 TADA1 KRIT1 ZFYVE16 MAST3 MCPH1 TSEN34 PNRC1 MXD1 UIMC1 LYN ZPR1 ZNF267 RALB TNRC18 COP1 LRRC4 NCF1 MEGF9 RRP1B PRKACA RARG PCCA RBPJ PPIH RCOR1 VPS36 RIOK1 RAF1 MIDN TCERG1 MTMR10 KCNJ15 TM9SF2 TLR4 NDUFAF4 MGAM ZFP36 RAB8A SNRPD2 ERCC5 SQSTM1 RNF44 NRBF2 OSTF1 RNF40 PAQR3 GNB2 PFKFB4 PTGS2 SEC22A NTHL1 RNF145 SLC16A5 MRPS27 KDM6B ZDHHC18 SBDS NAPEPLD SF3A3 ZNF146 STX3 IFITM2 TOMM70 TXNRD1 YARS1 UMPS TLR1 PPIL2 RAD23B TNPO3 SETD1B RTN4 PRPF39 PXN UNC119 NLRP12 USP9Y WWP2 KDM4C WDFY3 SYNCRIP TFB2M SNN NBEAL1 NR2C1 RTN4IP1 ZNF383 LILRA2 TRAK2 SHOC2 FCAR RAB3D NEK1 SERTAD3 SEL1L SLC25A44 ZNF691 NFKBIZ NEDD9 NUP54 NUMB TRAPPC1

Column: 41598_2017_15221_MOESM6_ESM.xlsx-GlattOut-Unnamed_251
Caption: The constructed network contained 21**5**  Supplementary Table 5
Genes (191): SAMD8 SLA TIMM21 NUCB1 SRPK1 RALB UBE2G2 NCF2 RNF24 SGCB SOS2 RPAIN SDCBP RFTN1 SLC19A1 TRPM7 MINPP1 N4BP2 RAP2C IFRD1 PACSIN2 IL10RB RPS14 SEMA4D TLE3 ZNF263 TIMP2 MRPL35 SLC43A2 PELI1 TSTD2 TALDO1 NUDCD3 RNF115 TSR1 NDEL1 IARS1 PYGL LRTOMT USP32 NCBP2 NOC3L R3HDM4 USP19 PARG TBC1D10B PXK RNF41 UBE2B TLR8 FFAR2 VMP1 RGS2 LILRA6 RHBDD2 MKNK2 SH2B2 NTHL1 TRIM59 PRPS1 DNAAF11 MARF1 MRPS9 ZNF530 GPR160 RNF26 MRPS30 SBF2 ZNF41 MOSPD2 RP2 SH2D3C WDR26 NIP7 RPF1 LAMTOR1 RBBP7 YPEL5 SMC2 UIMC1 ZFP82 SPI1 XPOT NRDC TOMM70 SH3BP5L PDPK1 ETS2 YARS2 LEO1 RBM47 PTPRC PTCD3 LASP1 UBTD1 MYO1F RSBN1 SERINC1 IFNGR2 GNPNAT1 PPIL3 MRPS27 TPP2 TRIM24 REM2 FUBP1 NCBP1 LSG1 NUP98 MGAM KIAA0513 SEMA4B IP6K1 TMEM167B ZFP36L1 PPM1A TMCC3 RTN4 VPS8 SBNO2 ICE2 POLR3A NFAM1 RAB7A TBC1D22A MBD6 HNRNPA3 TRPC4AP STRN4 ZBTB40 SOCS2 RASA3 NNT NPEPPS SRP68 HLCS MIDN USP10 ZNF570 HPS4 ZNF213 OTUD1 THADA KDM1A RMI1 ZNF680 TRMT61A RAB3D RFX5 LYSMD4 TCERG1 STXBP2 DCAF1 RAB33B RARG VPS37B TUBG2 TOP1 HCLS1 UBE2H SRSF2 PPM1F MAP3K4 PIP4P2 R3HDM1 NFKBIA H2AZ1 MXD1 ZNF318 RASGRP4 PHF12 ZBTB5 SLC39A8 TEX10 TDRD3 PNRC1 PHC2 SLC12A6 ZNF146 KLHL21 ZNF248 ZXDB PCID2 ZNF33A TSEN2 PPP1CB RPL15 WDR89 TP53INP1 STX3 UNC13D

Column: 41598_2017_15221_MOESM6_ESM.xlsx-GlattOut-Unnamed_253
Caption: The constructed network contained 21**5**  Supplementary Table 5
Genes (190): ZNF701 HLCS ZNF761 TFE3 STX6 RHOG LPIN1 TRIM44 RBM19 NUDCD3 RSPH14 RPP30 HSD17B11 TMEM71 SIDT1 NOLC1 NSMCE3 PCIF1 KIF1C LASP1 TLR8 NUP205 MBNL3 LYN PDZD11 ZHX2 ZNF512B ZNF281 UBXN2B SLC25A37 NFE2 RHOA TCHP PHC2 RPL26 FAABTP TMEM14A NVL SLC6A6 UBE2W SLC19A1 MME SEPSECS TNFRSF10C SLC12A2 SF3A3 KDM6A P2RY13 ELP1 ZNF621 TTC21B LILRB5 MYO1F SCAMP3 USP32 NCF1 RBM23 SORL1 HLX SSU72 RNF167 RNF111 LEO1 RPL27A AFG2A SMC5 NLRX1 PPP1R15B ZNF22 PHTF2 STX17 SEC22A TRAF1 PHF21A ZMYM4 RAB5B LSG1 R3HDM4 NAA15 SP3 RNF146 LARP4 NEK1 MAP3K5 RPS6KA1 TAPBP RAB35 TTC12 SH2D3C RAB33B TMEM11 IL6R TRIM39 ZC3H8 TRMT11 RAD1 TLCD5 HNRNPH1 GOLGA2 SCMH1 PRKACA RGS2 MSMO1 MRPL42 PYGL UBR2 S100A9 TTC27 RPL36A ZNF582 SHOC2 USP12 MKRN1 ETV6 FLI1 LYST RAB5C POLR3C WDR12 VPS39 WIPF2 THAP2 TRNAU1AP NUMB PELI2 REPS2 SRA1 XPO4 SLC25A44 RNASEH1 RNF13 NIN NOP58 UTP15 VASP WDR89 TOPORS ZNF646 SKIC3 G3BP1 WBP2 TKT POLR3A SLC67A1 IL1R1 GSK3B TNPO3 UTP14A SRSF4 WAC RASSF2 NSUN2 NQO2 PPP1R15A NDEL1 MMP25 STX3 RTTN YTHDF3 H3-3B ZDHHC18 IQSEC1 RAD54L2 ZMYND11 NFX1 TCEA1 ZNF570 TALDO1 MTA1 TBCEL ZNF345 PPM1B SHQ1 NAA25 RPL7L1 MANSC1 MRPS9 RBMS1 TRA2B UBAP1 USP14 RASSF3 R3HDM1 PALB2 KIAA0825 ZZZ3 RPS6KA5 RFX5 ICAM3 PXN

Column: 41598_2017_15221_MOESM6_ESM.xlsx-GlattOut-Unnamed_255
Caption: The constructed network contained 21**5**  Supplementary Table 5
Genes (179): MARK2 SELPLG LPAR2 ZDHHC4 SLCO3A1 SLC19A1 PRKACB GATAD2A SLC35A2 LRP10 GSS RRM2B RNF121 USP11 PPP4C SLC9A1 IL10RB PHF23 VAV1 UBA5 SPAG9 RAB5C RILPL1 PINX1 WWP1 MBOAT7 ZNF675 ODF2L UBXN2B IPMK SKA2 STARD4 TULP3 PDIK1L TUT4 HLTF NLRC3 MSN TEX10 RXRB TOR1A KIAA0040 SLC16A3 SULT1B1 NUMB SMARCAL1 OSBPL11 NT5C2 MANSC1 STX5 MOSPD2 THUMPD2 MTA2 TMEM209 TM9SF1 NADK MTF1 SBNO2 GOPC ZNF614 RBP7 RNF122 RNF26 TRIM32 NDC1 SLC25A25 TMEM203 SUPT4H1 WBP2 HADH COP1 ZNF589 RAB5A NKRF RNF220 LSG1 SAMM50 OSBPL2 MOB3A RAF1 NHLRC3 SPI1 SLC25A44 RAB35 TMEM120A IARS1 ZMYM4 ZNF622 NEU1 RAB7A RUVBL1 ZNF286A TOPORS PPP1R18 TBL1X ZBTB1 R3HDM4 NACC2 KLHL18 KIAA1191 QPCT TARBP1 PILRA FOXO4 RPL36A TNFRSF1A UTP23 RPL3 TRIT1 SLC9D1 LRBA UMPS POLR1F ZNF37A PFDN1 NOL10 NAA25 TM9SF2 NECAB2 SCMH1 UTP15 ZRANB2 TSG101 MAP1LC3B2 NEMP2 RASSF3 NRBF2 SPOPL SCAP RNF20 ZNF225 SDCBP RPP30 ZBTB34 MRPS14 HSPA1A ZNF546 RNF149 ITPK1 POLR3C TSC22D4 NFAM1 REPS1 TYW1 WDR59 NRIP2 BLTP3B PPP3CA IMPDH1 TMEM135 MAGED1 TTC21B XKR9 TCEA1 SETDB2 UBR2 RNF111 TREML2 PAIP2 WDPCP SLC12A6 IER3IP1 UBA1 NPEPPS THOC2 SLAMF6 USP32 WDR46 RNF185 HMG20A ZBTB33 EXOC2 PCBP1 SRP68 TBXAS1 PPP1R12A UFL1 IL6R RXRA

Column: 41598_2017_15221_MOESM6_ESM.xlsx-GlattOut-Unnamed_257
Caption: The constructed network contained 21**5**  Supplementary Table 5
Genes (174): PAN3 RPL6 THUMPD3 TP53INP1 MTCH1 HMG20A H3-3B MAP2K3 LSG1 TIMP2 RNF125 SORL1 PDLIM7 MAGED2 NRDC GPAM ZNF287 SLC38A1 RAB3D HSPA6 PPP4R1 SMARCAL1 TMBIM1 ZNF621 PPP3R1 TXNRD1 SLC19A1 ZPR1 PLXNC1 NLRP6 TALDO1 NIT2 PACSIN2 USP36 SDCBP RABL2B SLC14A1 MTMR3 ZDHHC18 UBA5 TMEM71 FPR1 MAP2K4 TMEM209 PRKACA STXBP2 LST1 ROCK1 KPNB1 RABL3 PHF12 SNRPD1 SLC44A2 TMBIM6 NFKBIA TNFRSF9 NADK TBC1D1 ZNF680 EXOSC10 TRIM59 MRPL19 SUMF2 SPTBN1 RNF115 RNASE6 NCF1 OFD1 STARD7 ZRANB2 IFFO2 RNF149 IL13RA1 MCCC2 RP2 PISD TYW3 TFE3 SDAD1 ZNF420 SDHB ULK1 REXO2 WDR26 SFXN5 TYW1 RPS4X MTMR4 RASSF2 TCIRG1 RBMS1 TRMT5 RGS2 ZBTB41 UBXN2B UFD1 HPS4 TMEM161B RAB7A SLC16A3 USP32 ITPRIP OSBPL11 SMC2 IFITM2 INTS2 TFB2M NAPEPLD SAMD8 BLTP3B SPIN1 TTC31 SEMA4B RASGRP4 SLU7 RPS19 ZC3H3 TRAP1 MPZL3 MRPS35 NDC1 VASP GATC STAT3 PRKCD XPO5 TMEM127 KNTC1 OSGIN2 XPNPEP1 MAP4K1 RNF13 SCOC LPAR2 WDR70 WNT10B VDR RAB27A SLC2A3 USP38 MTMR6 UROS ZFAND3 ZBTB1 NSUN2 RALB IQGAP1 ZBTB9 HAL SAMM50 TMEM88 RAB5C PKN2 NUMB PLPPR2 SH3BP5L MOCS2 UPF3A SPOPL ZCCHC18 NOL11 YPEL3 PPIH MBP NUDCD3 NOC3L NIF3L1 IPMK RPP38 RYBP TRUB2 PPP3CA PLAGL1 NUBPL

Column: 41598_2017_15221_MOESM6_ESM.xlsx-GlattOut-Unnamed_259
Caption: The constructed network contained 21**5**  Supplementary Table 5
Genes (176): UBAP1 POLR3A RNF149 UBE4B ST6GAL1 FRAT1 NR1H2 NARF TMX3 LAMP2 SLC19A1 HSPA14 SRPK2 RAB31 NOLC1 SLC9D1 FAABTP MANSC1 USP32 RUFY2 LTV1 IQGAP1 TNFRSF1B MAPK1 TERF1 RRAGC SH2D1A UHRF2 ZNF124 PCNX1 RBM23 PGLS VEZF1 USP13 PHF2 IST1 SNRPD3 RPAP1 PPP3R1 RNASEH1 SDHB TRUB1 EXTL2 HBP1 WDR36 PITPNA RAD51C TMX4 TSG101 PIK3CD MAP3K5 TMEM237 PTAFR TIMM21 UBA2 IFITM2 SRGN MTX2 UBE2M TLR2 TYW3 RP2 RPS6KA1 UMPS NUP58 ZFYVE16 UBN1 STK16 NOTCH1 HSPA9 TXN ZFP62 RNF24 TCERG1 NSUN7 RTN3 WWC3 MEFV RIT1 NUMB LSP1 OGFOD1 NCBP2 PCMTD1 TMCC1 ZNF746 ZNF568 IP6K1 RAF1 SLC9A6 RPE RBMX SDHA UBA1 TALDO1 HMGN3 UIMC1 RAD1 SNN RAB7A SLC6A6 KRIT1 PLCG2 JARID2 PIP4P2 VAPA LRFN1 SHQ1 RPUSD2 TRPC4AP ZWILCH MRPL24 SMARCAD1 YIPF3 NCF2 WARS2 SLC30A4 OSTF1 ZNF549 MTCH1 RASSF3 SBF2 MTMR3 IL1R1 SVIL ZFPL1 VPS4B RAD23B SEC14L4 TUT7 PRKCQ PRKAR1A SEMA4D MRRF NSMAF TOMM70 SMAD3 VPS13A SDCBP LRP10 XPO6 MXD1 OSCAR PPP1R15A RPAP2 ZC3H14 WHR1 RAD50 RPUSD4 MON1B RASSF2 GPR108 SLC45A4 NIT2 MBTPS2 SQSTM1 TARBP1 TREM1 NNT SPI1 ZNF431 NBR1 RHOG PRDM8 RBPJ ELP1 TMBIM1 ZW10 ZDHHC21 RTN4IP1 URGCP GDI1 MAP4K4 UROS MRPS9 OXSR1

Column: 41598_2017_15221_MOESM6_ESM.xlsx-GlattOut-Unnamed_261
Caption: The constructed network contained 21**5**  Supplementary Table 5
Genes (178): SELL ZNF146 SNRNP40 SPIN1 UFM1 WDR70 BUD23 STAG2 LIN7A NUP98 TMUB2 NKRF GEMIN2 UBE2H SRF SKA2 SMG5 TGFA SAAL1 OAZ2 SETD1B SEH1L POLR2M SYNJ1 XRCC6 RASGRP4 UBA2 MAPK1 RASSF3 WDR36 UBIAD1 RAD1 RRN3 IFNGR2 RPL7L1 TRUB1 SMARCAL1 MXD1 STXBP2 SHMT2 ST3GAL2 ST8SIA4 SEMA4B PELI2 PIGY TOM1 WAS TLR4 RBM23 ZNF225 RNF125 ZNF70 OSTM1 SCMH1 PTBP3 UFL1 USP45 ZDHHC7 NDUFV1 ZNF485 VPS4B NUP160 PLAC8 MTIF2 PRMT6 ZNF117 NCF1 UMPS RPP30 TRAT1 PECAM1 NCF4 VASP TMEM127 TEX10 RAD51C ORC5 MACO1 PPM1A FAABTP RTN3 USP15 MAP1LC3B TREML2 RAB3D PPP4R2 TAF1B SCAMP3 STX3 ITGB7 RPUSD4 JDP2 ZDHHC18 MAP4K4 ZNF217 TXNRD1 REPS1 NOP56 PAK2 TCERG1 LILRA6 MAP3K3 TOPORS SEPHS1 IST1 UBR2 UBL7 ZNF286A UBAP2 SLC25A30 HSPA1A GPSM3 NUMB SERINC1 RCOR1 SSB TMEM138 TIMP2 TNRC18 NPEPL1 PTTG1IP USHBP1 YY1AP1 ZC3H8 PNRC1 MRPL1 OSGEPL1 SCAF11 IARS1 RHOG PINK1 VPS13C ICE2 RETREG2 MYO1F RWDD1 SLC38A1 ZNF607 WAC NSUN2 PPP1R3B UBN1 SNUPN LTV1 LRRC8C FRY NOL10 RNASEH1 RRAGC HCLS1 IL6R MRPS30 LRIG2 USP32 SH3BP2 SLC25A38 KRR1 TIMM21 TTC4 MKRN1 YIPF3 SLC71A1 TPP2 SMARCAD1 RBMS1 SOD2 MRS2 MCCC2 SAMD10 PREX1 PI4KB RAF1 RNF19B ZW10 HSF2 TFE3 IPO9 IL17RA

Column: 41598_2017_15221_MOESM6_ESM.xlsx-GlattOut-Unnamed_263
Caption: The constructed network contained 21**5**  Supplementary Table 5
Genes (171): TTC13 SLC2A4RG SMPD4 ST3GAL2 ZFP62 ZNF664 USP15 NR2C1 SETDB2 TEX10 PTEN TARS1 ZDHHC21 TMEM115 RNF121 IPMK RTN4IP1 ZNF586 SSBP1 ZNF106 SRP68 P2RY13 CILK1 SKAP1 COP1 PSMG3 ULK1 NCOA1 TTC39C RPN1 UNG RBBP7 NCF2 SPI1 HINT3 RTN4 PINX1 ITPRIP OS9 ZNF384 PPP1R15A XRCC6 SAMD10 UBE2G2 RASGRP4 RRM2B ROPN1L TUBGCP5 MAPKAPK2 NCBP2 MAPK1 KDM7A MAP3K4 TTC31 RXRA MAEA SCYL2 SELPLG TPD52L2 SERPINA1 RIN3 THOC1 PPP4R1 TOMM70 PURA NOTCH1 PPM1F LTBP2 REPS2 LAMP1 ZNF30 RSPH14 HSPA1A SLC4A7 ZNF76 NEK7 NUAK2 GLO1 SP1 HSPA6 SEC22C VPS52 MRPL24 ZDHHC18 TRAF3IP3 SS18 MAP1LC3B2 IL18RAP STK38L TMEM62 GRAMD2B MOB3A OSGIN1 NUP205 TIMM22 TAB3 TRUB1 TMEM91 UFD1 MTRR SAMD4B NAA15 SBF2 NUMB WNT10B MSL1 RARA OSGIN2 SOS2 TREM1 RAF1 PPIH PHC2 SF3A3 KCNE3 THOC2 DYNC2I1 TOR1A TRIM59 MDH1 SDCBP RBMS1 UROS TM9SF1 PIBF1 NARS2 NTNG2 SLC25A32 TNNI2 SYNRG LMBRD1 PPM1D STAT3 PAPOLA WDTC1 PRKX RAB5B TOLLIP IRAG1 UMPS WAS VEZT MCTP1 REM2 HEBP2 OXCT1 PTK2B PELI1 USP13 NOD2 USP32 USP9Y ZNF512 LRPPRC SHOC2 FTO SCMH1 ZNF3 SLC16A5 SKA2 IFRD1 UFM1 SNRPD3 SYNCRIP NUP133 MIMS1 CNOT9 RCOR1 PLCG2 UBE2R2 NDE1

Column: 41598_2017_15221_MOESM6_ESM.xlsx-GlattOut-Unnamed_265
Caption: The constructed network contained 21**5**  Supplementary Table 5
Genes (167): UBAP1 STX3 PXK THUMPD1 RNF149 ST8SIA4 OSTF1 R3HDM4 KCMF1 NUP133 RXRA NSMCE4A OXCT1 P4HTM MYO1F UBA1 SLC12A6 SEMA4B SREK1 TFE3 MAP3K5 TRUB1 ZNF540 TRAP1 SPATA2L ULK1 PPP1R15B TBC1D2 NCF2 NUP98 RBM23 PNPLA2 H2BC18 SLC36A1 WBP2 RUNDC1 MARK3 PTEN TLR4 LANCL1 POGLUT3 ZFP36L1 ZMAT1 PCMTD1 TMBIM6 USP3 TNFSF14 RNASEH2B SKI REPS1 MIDN STARD5 IQGAP1 NUP214 STAT5B MTO1 HECW2 UBA5 UBR2 VPS8 OSBPL11 USP24 LPIN1 MARK2 SELPLG RASSF2 ATOSB SLC35A2 SMARCAD1 IFITM2 WAC KCTD21 USP12 MSL1 PAIP2B MAEA URGCP SDCBP ZER1 REPS2 SLFN5 RAB7A PHF12 TBC1D1 RASGRP4 GRINA MAML1 WAS SLC7A6OS ZNF691 ELP1 VPS39 TRIB2 SF3B3 TSPYL4 SF3A3 XPOT ZNF570 KBTBD2 TIPE2 XRCC4 TREML2 MRPL3 RTN3 ST3GAL2 ZNF70 ZFP14 ENTR1 PPIP5K1 PLEKHG3 PELI2 ZNF326 COP1 UTP20 RBBP9 SAAL1 NFATC2IP UPF1 PROSER1 RFFL ZFYVE16 STAT6 NEK1 NR1D2 NDE1 TTC4 SF3A1 IRAG2 NOP56 PTGS2 NAA30 RTTN RUNX2 UBE2W USP32 UNC13D MPZ STEAP4 IFT54 TP53I11 SRPK1 PRDM8 FTSJ1 LRRC40 TADA2A TMEM87A IARS1 YARS2 MECR GMIP NUMB NDEL1 RNF13 PLEKHM1 OGFOD1 ZNF420 MBOAT7 WIPI2 SIRPB1 SPAST PREX1 TRMT11 IL6R VMP1 SAMD8 SLAMF6 NCF4

Column: 41598_2017_15221_MOESM6_ESM.xlsx-GlattOut-Unnamed_267
Caption: The constructed network contained 21**5**  Supplementary Table 5
Genes (161): PILRA PGAP6 SDAD1 SMARCAL1 YIPF3 IFT80 IFITM2 KDM4C WAC MBP S100A9 SSH3 SLA PARP8 MVP NUP188 YPEL3 ZNF562 KCNE3 ST8SIA4 MCCC1 LSM11 SEC22C THUMPD3 NCBP1 QKI HMGCR MBNL3 MCCC2 P2RY13 TRIM32 MED28 ZNF709 TSG101 TFE3 RAB35 PLEKHO2 ZNF550 WDR46 SFXN1 SEL1L WAS RYBP TFRC SLC12A9 SLC45A4 MRPS9 MRPS27 NAA15 THUMPD2 UBE2B SESN2 UPF3B RELT USP4 SF3B2 PRKACB RFFL TSEN34 PPP1R3B RAF1 GNAI2 TSR1 S1PR1 PAQR6 TRUB1 UBAP1 PTEN SPI1 USP32 RBBP7 TOP3A PEX26 SP4 GAB1 STRN4 TTC14 IFNGR2 IST1 ZNF746 IMPDH1 PTPN12 ZPR1 USP37 RBM17 RBM47 ZHX2 ZRANB1 NUP214 LRWD1 NR1D2 STX3 WDR1 LRRK2 STAT6 POGLUT3 TXLNG HINT3 SPOPL TNFRSF1A PELI2 MTREX TET2 UNC13D ORC5 GSK3A USP3 NECAB2 ZNF217 MAP2K3 RICTOR SLC20A2 NDEL1 SCAP TPD52L2 YTHDF3 NFYA RNF19B ZNF644 POLR2E PSMB2 SLC19A1 ZDHHC17 LATS2 VASP RNF24 PXN VPS8 SIDT1 SAMM50 MSN UPF3A TAF3 IL21R SIGIRR NLRP6 ZNF23 OSBPL2 ZFP62 PPM1D ZNF664 PREX1 USP16 TMEM127 TAB2 WWP2 PCBP1 PLEKHM1 SLC9D1 COP1 STK35 NUAK2 UBA5 TRNAU1AP KCMF1 MAML1 RPAIN FAM53C SEMA4D NCSTN SLC15A3

Column: 41598_2017_15221_MOESM6_ESM.xlsx-GlattOut-Unnamed_269
Caption: The constructed network contained 21**5**  Supplementary Table 5
Genes (167): SLC22A15 PTAFR STX10 USP16 USP36 POLR1C PACSIN2 STK40 TDRD3 VRK3 NUP133 TLE4 LTBR TSPAN5 OTUD6B USHBP1 TGFBR2 SEMA4B RNF111 TRIM68 TTC27 UIMC1 SVIL MINDY1 SF3B2 UBE2N PHC2 YWHAQ NUP205 IP6K1 PAK1 TNNI2 SLC38A1 WDR46 PYGL MCM3 UTP23 ZDHHC4 VAMP3 HIRIP3 PRKCD SETD4 IFNGR2 ZNF813 SAMM50 NSMCE3 ZNF263 ZPR1 NUCB1 SPEF2 MEGF9 SMCHD1 TST SLC6A6 LUZP1 RBMX TIMM17B PITPNA TMEM14B ZNF792 ZCCHC3 PARP15 ZNF782 UPF1 UFL1 SHISA5 POT1 SUSD6 KDM3B SEPHS1 NFAM1 ITPRIP ELP1 ZNF17 WIPF2 TAF5L NEMP1 SPIN1 YPEL3 KDM4C UBA1 SEH1L PATL1 ZBTB35 SHOC2 ZNF248 PURA NUP88 RAB18 PCGF6 PGAP3 NR1H2 STX7 HNRNPH2 PDIK1L ZNF573 ZMPSTE24 WBP2 PPP1R18 TYW3 SLC43A2 RAB5B PRKX MTMR3 SKA2 MIS12 TIMM22 RPP38 THUMPD3 GTF2H3 SCLT1 RBBP9 RTN4IP1 ZNF568 NEDD9 SF3A3 KDM1A RHBDD2 S1PR1 MCCC2 MRS2 RFTN1 RAPGEF2 SLC35B2 MTFMT SIGLEC9 RHOG TNFRSF1A SDCBP PTPN12 YIPF3 MRPS35 RP2 TIMP2 NCBP1 GNB2 SLC25A37 SH3GLB1 RGS18 SLC38A6 LYN UBAP1 RBM23 MCCC1 USP45 MAPK3 GABARAPL2 UBE2M MXD1 SNX10 SLC25A25 WDR75 PLEKHO2 IL6R WDR4 TNIP2 LEO1 ZBTB5 NOC2L RPL26 NUP54 STAT3 TMX4 MAN1A2 WDR5 SREK1IP1 TTC31

Column: 41598_2017_15221_MOESM6_ESM.xlsx-GlattOut-Unnamed_271
Caption: The constructed network contained 21**5**  Supplementary Table 5
Genes (164): H2AC6 UBE2H RAB21 DNAAF10 WAS MIEF1 SNRNP40 PBX2 GNPDA2 UBE2R2 SMG7 TADA2B ZDHHC18 SLC45A4 MTERF3 TALDO1 RPL36A METTL2A TNFSF14 UFM1 VMP1 SDCBP UTP14A STAT5B SMAP2 NOTCH1 RNF111 MEFV PSMB3 RPS6KA1 TLE3 SYNCRIP OS9 PHF20L1 TLE4 STXBP2 UPRT SH2B1 NUP43 USP9Y TMBIM1 PLXDC2 SOAT1 NFAM1 MTMR3 PDP2 PNRC1 SRF PKN2 REPS1 ZNF827 RNF13 PPP1CA RPUSD4 RAB2B MAN2A2 TYW3 XPO6 YTHDC2 TIMM22 ZNF594 TXN NUP205 VGLL4 RHOG ZNF746 NRBF2 MAP3K11 SLC25A38 SAMM50 UBAP1 LY96 MMP25 PXN TUT7 KDM3B SLC16A3 LYST WDR46 INO80 TBC1D14 SHISA5 SKP2 REM2 ZFAND5 ZNF281 ZNF394 PEX1 MCTP2 TOM1 TOP2B TTC39B QPCT SLC41A3 REXO2 RINT1 JAKMIP2 MAPKAPK2 SQSTM1 OTUD5 TDRD3 SIPA1L1 KDM6B IL17RA PAK2 WDR43 KDM5B ELP1 PDIK1L PPP1R3B SLC4A7 TMEM184B NEMP2 ZNF106 PANX2 GTPBP8 ZNF287 TTC4 PHF21A PADI2 MTMR10 UBFD1 NUP35 IPO9 TNFRSF1B VPS8 SETD1B GET1 NEDD9 PTPRE HNRNPK ZNF138 SLA NFIC RASGRP4 ZC3H8 PDCD11 FANCF NUP133 ZNF384 SH2B2 RAB11A TPP2 SLC12A6 WDR3 TAB3 MXD1 TUBA1A LIPT1 MMAB ZNF148 KIAA0319L STXBP3 MXD3 TRMT2B COP1 NDST1 WDR26 SIGIRR GCA POLR2M RAB5C SIT1 TLR1

Column: 41598_2017_15221_MOESM6_ESM.xlsx-GlattOut-Unnamed_273
Caption: The constructed network contained 21**5**  Supplementary Table 5
Genes (163): ZBTB39 MGAM ZSWIM6 NUP54 TXNDC12 PAK1 KDM6A IPO9 UFSP2 WDR46 SMARCAD1 SMARCAL1 SAMM50 ZNF267 RASGRP4 POGK ZNF263 ZNF318 SBNO2 TMEM164 RHOG SLC22A4 UTP14A TADA2B TLE4 TXLNG MACO1 NFAM1 MAP1LC3A GOLGA2 SHPRH ZNF623 UBFD1 SLC25A25 TALDO1 ZNF746 PIGO UBTD1 MTIF2 NFX1 POLR1F SMARCE1 RNF149 MEGF9 PDE6B PHF23 NR1H2 MAPKAPK5 PDLIM7 RGS2 FBXO21 ZNF181 PFKFB4 RASSF2 RAD21 ZMYND11 NUP160 HSD17B11 UBIAD1 YPEL5 WIPF2 UTP3 SUPT16H H2BC18 NFE2 ZDHHC21 SLC19A1 USP32 SDCBP TERF1 SLC6A6 PDCD11 TLR8 ZNF302 GDE1 SMYD4 TP53I11 TMEM127 SH3BP5L MTMR3 WDR89 PXN RAB5B IMPDH1 SELL STEAP4 UTP15 MNDA TMBIM1 IL17RA SDHB RNF125 RAB7A SHOC2 KCMF1 TMEM41A NTHL1 SP1 RPL6 NFKBIA DYNC2I1 SLC2A1 MAP2K4 TLR1 PDCL3 UBE2R2 NVL STARD9 RAB11FIP1 NEDD9 POLR1B MLF2 ZNF586 SSB SLC25A26 ZBTB34 UPF1 TRAK2 SLC25A32 R3HDM4 SP4 SS18 PAF1 TAF12 LYN KDM5B TP53RK WDTC1 ZNF420 TUBA1A SIPA1L2 SLAMF6 IQSEC1 PEX1 SUSD6 ZAP70 TARBP1 PLXNC1 SLC25A38 PELI1 SNX27 UBE2Q2 MVP PREX1 SNRPD1 KIAA0513 MNAT1 RIOK1 SETDB2 NUP88 GUF1 ZDHHC5 ULK1 PURA PPP1R12C UBE2N POLR3C RNF26 MYO1F PGBD4 TLK2 REXO2 RAB21

Column: 41598_2017_15221_MOESM6_ESM.xlsx-GlattOut-Unnamed_275
Caption: The constructed network contained 21**5**  Supplementary Table 5
Genes (167): TRIM13 MXD1 USP16 SLC39A10 UBN1 ZNF22 PAQR6 PHF6 UNC119 TAF1B PKN2 TYW1 PHF19 SF3A3 PIGM HSDL2 PDIK1L RBP7 ZNF354A INPP5F N4BP1 ROCK1 USP9X SLC12A6 SIRPB1 ZFP14 RAB3D SNX4 XPO4 OGFOD1 ZNF786 NFX1 PRKX TMEM127 IL1RN PPP1R18 TRAM1 RNF122 NAA25 RAB7A RAB36 RNASET2 ZNF696 STK35 MATR3 HMGCR RAB22A SLCO3A1 SLC2A4RG MAP2K3 PDP2 NIN TLR9 USP9Y TMEM234 PGAM1 TMEM88 RAF1 WWP1 TXN ZNF331 SLC25A30 ZNF780B MOB1A MAP3K12 VASP POP5 PELI1 XKR8 SLC35A2 MEX3C UBAP1 MTMR6 SPI1 ZFYVE16 MKRN1 ZNF691 MGAM ZNF839 GFER VPS13A NUP188 ITGA5 SDCBP TMEM109 SOS2 RNF169 KDM3B OAZ2 MTO1 SMARCD2 SIGIRR RNASEH1 SNN ZDHHC17 FBXO25 SEC22C METTL2A R3HDM1 NFIL3 KIAA0232 UMPS TFE3 SHQ1 ZNF486 NUP133 ITFG2 STX3 NFAM1 RNF149 WRN SLC36A1 RAD23B TBC1D1 ZBTB9 TMCC1 PITPNA TNFRSF1B MOB3A ST3GAL2 UBE4B PPP1R9B ZDHHC18 TPP2 HEATR1 UBL7 UTP15 LRRC25 GOPC ZFAND3 QSOX1 ZNF621 RXYLT1 SBF2 SLC27A5 LYRM1 PHC2 SIGLEC9 TLR1 RASSF2 NUP54 UPF1 KIF13A MLX WDR75 UBTD1 NHLRC3 SPOPL STXBP2 YIPF3 ICE1 ZNF286A TDP2 POLE ZNF582 TADA1 SLC25A32 INTS2 PNRC1 XPO6 TRIM68 SKP2 RPP30 RIC8B YTHDF3 SLC41A3 KDM6A

Column: 41598_2017_15221_MOESM6_ESM.xlsx-GlattOut-Unnamed_277
Caption: The constructed network contained 21**5**  Supplementary Table 5
Genes (162): HNRNPK UMPS MKRN1 FCGRT YEATS4 ZSWIM6 SKAP1 UBAP1 WWP2 IP6K1 NIT2 TADA1 MRPS16 SP3 RAB7A TIMM22 SLC35F5 ZNF84 RPAIN RNF149 ZC3H11A ITGAX SRA1 TMEM120A UNC119 PHOSPHO1 SYNRG NLRP12 MARF1 USHBP1 NUP37 NFKBIA LYAR SMARCE1 SLC41A3 NVL SH3KBP1 YPEL5 TMCC3 TMEM203 PHF20L1 PPIA ZNF607 ZNF263 TADA3 RPS4Y1 KIAA0232 PHTF2 NUP210 MOB3A MAPK1 ULK1 SEC14L4 GOSR2 STARD10 WAS ZNF16 MXD1 WDFY3 ORC5 SLC39A10 ZNF217 RAC1 SKA2 SPG21 HTATIP2 PTPRE SLC36A1 ZFYVE1 PSTPIP1 IL6R RNF24 TRAPPC5 SAMD4B TNFRSF10C PACS1 NADK TFEB VASP UTP15 RNF10 TMEM167B YAE1 ZNF517 PPP4C SCMH1 DENND11 WDR4 RNF125 SUPT16H SLC25A26 MRPL9 ZNF345 USP12 RAB2A RAB3D TOM1 HLTF PLXNC1 NBEAL2 RBBP7 INTS2 WHAMM RASGRP4 NIF3L1 SMARCAL1 R3HDM4 MGAM PFKFB4 MTX2 TBC1D14 GGA2 TRAP1 MAP3K3 RCOR1 SLC25A45 MYD88 MBD6 PILRA TRAK2 ZFP82 PHF10 PCCA XPA XPO4 POLR3A DCAF1 RAP1A UTP20 ITPRIP TMEM62 SLC11A2 TYW3 WDR89 OS9 SNN MARK2 LAMP1 ZNF777 SLC22A15 MAP3K5 ITPRID2 RP2 SMARCD2 SLC26A2 POP1 TSEN34 ZDHHC18 POMGNT1 UBIAD1 SP1 UPF3B TRMT5 SPATA2 TCERG1 SUMF2 ZNF614 SNX11 PDLIM7 SLC22A4 PIGW NKRF

Column: 41598_2017_15221_MOESM6_ESM.xlsx-GlattOut-Unnamed_279
Caption: The constructed network contained 21**5**  Supplementary Table 5
Genes (163): SLC36A1 ZAP70 XPO4 PAF1 ITPK1 MAST3 TBC1D19 SHQ1 VEZT OSBPL2 VASP TPCN2 SLC19A1 SRP68 PHF12 UBA2 SMYD5 STK40 SLC33A1 POLR2M NUP54 PEDS1 IMPDH1 RRAGC MSN WDR3 MRPS21 SUSD6 MME PPP1R3B SNAPC3 RAC1 LAMP2 MYO1F PILRA HPS4 SLC26A11 RNF130 TMCO6 ZFAND3 PYCARD TFE3 TBC1D14 WDR20 PPIH RAB7A UPF1 ZNF649 RAF1 RNF125 PGD SLC25A44 SP3 ZNF382 SMC5 TBKBP1 GPALPP1 MBNL3 NKRF PITRM1 SRGN MAPK13 ZFP14 VAV1 RAB5C NLRP12 TMEM229B TRAPPC1 SPAG9 NCF1 TNIP1 RABGEF1 ZNF593 SBNO2 ZBTB35 SMPD4 TRNT1 SLC9A1 ZNF217 NDC1 MRPS30 SLAMF1 N4BP1 ZDHHC16 OGFOD1 SNU13 MBTPS1 PDLIM7 TLK2 ZNF641 SLC43A2 PRKCD GIMAP1 PXN IFNAR1 SERPINA1 PALB2 PGK1 RPAP2 USP37 RPS7 TBL1X ZSWIM6 SOCS2 USP16 USP3 MOB3A KIF13A SNX10 PIP4P2 ZNF266 YIPF3 PIBF1 TRIM59 XPOT RP2 NUP98 POLR3D S100A9 FDXACB1 ZFYVE1 XPO6 THUMPD1 PLEKHA1 SLC41A3 ZNF91 ZRANB1 KCMF1 SORL1 MPHOSPH9 IPO9 ZPR1 SSU72 TMEM33 MAPK1 SLC6A6 HSF2 VPS13C NNT SERP1 RCN2 MKRN1 REPS2 SIPA1L1 TSC22D4 NCBP1 ST8SIA4 SLC45A4 RB1CC1 PLXNA3 IP6K1 UBE2H RAD54L2 GPAM UTP23 UBAP1 ZNF383 RER1 MAGEH1 TNFRSF1A PORCN TASP1 ZDHHC4

Column: 41598_2017_15221_MOESM6_ESM.xlsx-GlattOut-Unnamed_281
Caption: The constructed network contained 21**5**  Supplementary Table 5
Genes (151): GPATCH2 OPA1 PYGL RCOR1 MRPS27 RPP30 MAPK3 WDR43 PLD4 SPI1 SNX10 NIN RAD21 RNF130 XPO4 SCAP UBXN2B MKRN1 IP6K1 ZBTB24 SLC4A7 ZFAND3 WIPF2 ZNF32 SOD2 ZNF146 SP1 MPP1 KIF27 PAQR6 PPM1D MNDA HSD17B11 SNX1 TRPM7 SMARCAD1 MMP25 TTC3 SLC24A1 ZBTB34 SMYD2 USP22 PILRA PGLYRP1 SLA KIAA1191 VPS39 YARS2 ZBED5 ZFYVE16 RRAGB OSBPL9 RAF1 LASP1 NOC3L MCPH1 SPAG9 NAA25 ZRANB1 PACSIN2 WWOX TGFA WDTC1 RASGRP4 IARS1 SMG7 TPD52L2 USP54 PIP4P2 ZNF22 SLC35A2 ZNF420 PLXNC1 MYO9B TOP3A PPP4R1 TSN TMX2 SSH1 PARP15 RRM2B ZFP36L1 ITPRIP ZNF786 SSRP1 PROSER1 TMEM203 MSTO1 IL10RB SAMM50 TMEM71 FGD3 SRPK2 SSB COP1 MBD6 ZBTB25 NOP10 ZNF281 RBMS1 ITPK1 STK38L MARF1 UBE4B TMEM109 SLC39A13 NCBP2 PPM1A KCNE3 PM20D2 SIRPA MAK16 SLC6A6 NCF2 PINK1 TMEM33 ZNF383 USP19 TNNI2 PPP4C RRAGD KLF12 PREX1 VRK3 PYROXD1 VAMP3 PHC2 ZSCAN30 SLC38A6 MRS2 RTN3 SF3B3 RAD1 ZNF516 THUMPD3 NOP56 RFTN1 STRN4 GIT2 PHF12 WBP2 TCERG1 ORC5 PHF2 ZFP82 MPZ UBA5 TMEM184B TC2N TSR1 TCEA1

Column: 41598_2017_15221_MOESM6_ESM.xlsx-GlattOut-Unnamed_283
Caption: The constructed network contained 21**5**  Supplementary Table 5
Genes (154): RAB3D COP1 SMARCAL1 SPOPL TRAP1 REXO2 TNFRSF1A RAB40C KCTD21 NCOA2 SNRPN STARD7 PPM1B SS18 SLK TPD52L2 TP53RK TYMP ZNF419 LILRA2 SDAD1 SNX10 IL6R PISD SFXN1 SORL1 MAST3 PREPL POLH ZNF20 RSBN1L MNDA SLC25A44 ZNF582 HSDL2 ITPRIP RCOR1 PTPMT1 TMEM192 IPO9 STAT3 TMEM135 STX12 PI4K2B RPS6KA1 UBA1 RASGRP4 YAE1 NCOA1 PAF1 SQOR SLC9A1 S100A9 YTHDC2 IRAG1 XRCC6 MPPE1 UTP15 RHOG UFM1 MRRF USP12 TPP2 RASGRP1 UIMC1 TDP1 SPI1 ZNF34 MBNL3 TIGD2 SACS ZDHHC18 SP3 SLC11A1 SSBP1 LBR YARS1 ZNF354A PPP1CB WDTC1 GPN1 JARID2 PARP2 SNN YIPF3 FGR SIRPB1 ORC5 ZBTB5 PPP1R3B TOM1 OSTM1 ZBTB4 ELP1 TOPORS WNT10B PLEKHG2 ZNF232 JDP2 WDR89 PMS1 NCF4 PHLPP2 PHF20L1 SBNO2 PLEKHM1 RAD23B ZNF516 SNAPC3 KIF13A PALB2 RBM22 MRFAP1 MRPS30 TLR1 STX10 ST6GALNAC2 GLIPR2 SMURF1 TST NOL11 PCID2 UTP18 TLCD5 ZNF17 RASSF2 METAP1 SNX11 ZBTB1 RSAD1 RUNDC1 SPATA2 NADK PPP4R2 TDRD3 PHF2 NPEPPS SLC38A6 PTAFR USPL1 MAML1 ZMYND11 NR2C1 WAS ZNF23 ZNF451 MOB3A SPAST SDCBP SP1 NAA25 TDRKH NKRF UMPS

Column: 41598_2017_15221_MOESM6_ESM.xlsx-GlattOut-Unnamed_285
Caption: The constructed network contained 21**5**  Supplementary Table 5
Genes (147): RNF125 PTK2B SLA KCTD2 SPOCK2 PITPNA SAMD8 UMPS RASGRP4 NRBF2 ZDBF2 SC5D SPAST NDC1 PCBP1 TLR4 SOS2 SLC43A2 RFC4 UTP20 MRS2 SPOPL UBAC1 KLF6 MRPS7 SMCHD1 RTN3 SMNDC1 TMEM11 YPEL5 SELPLG SLC12A6 IRAG1 TERF1 WIPF2 PILRA SEC14L4 NDEL1 ZMAT2 NPL SPART USP10 MBOAT7 SAMD4B NAIF1 RABGGTB TFE3 WWP1 LILRB5 ZBTB5 USP32 UBA5 STK35 TRA2B LMBRD1 OTUD6B STAT6 VPS37C HTATIP2 IL17RA SPRY3 RFFL MTA2 GPSM3 KIF27 PI4K2B KCNQ1 TMEM167B TADA2B STX6 XPA RFX5 RASSF2 ZNF267 SDCBP METAP2 TTC14 PPP1R12A SMAP2 PPP1R21 NUAK2 ZDHHC4 IQSEC1 TREM1 RLF LILRA6 UNC119 SLC25A15 GLT1D1 KCTD21 PRKAR1A POLA1 ZBTB47 ZNF248 SPI1 ZNF10 ZFAND5 TLE3 RASSF3 SPATA2 POMGNT1 TBXAS1 UTP23 SSB PFKFB4 SS18 TNNI2 MAML3 MAU2 NUCLEOLIN ZNF746 P4HTM ZNF124 TRIOBP MBOAT2 TAF5L SH3KBP1 PRPF39 RAB7A NCOA2 RAB4B PLEKHG3 ILF3 ZFP62 SMG7 NLRP12 NCF2 SNX27 ZNF485 ZNF461 TP53INP1 WBP2 NTAQ1 FKBP9 PDHX TOPORS STAU1 PHTF1 ZNF383 MSL1 MRFAP1 NOP56 PLXNA3 KIAA0232 YKT6 IFT54 ZNF286A

Column: 41598_2017_15221_MOESM6_ESM.xlsx-GlattOut-Unnamed_287
Caption: The constructed network contained 21**5**  Supplementary Table 5
Genes (143): WDR36 PPP2CA NSUN7 INTS2 TUBA4A SOD2 NOLC1 SSBP1 RPN1 SLC16A3 NCF4 RAF1 IRAG1 NSFL1C ZNF697 USP24 TRIB1 COP1 PREX1 ITGA5 SELPLG ZBTB35 TMEM33 UBAP1 ZNF146 PAF1 ZNF217 MSL1 MXD1 TOLLIP RMND5A NARS2 TRIOBP SLC44A2 RGS2 RASSF5 PDHX MTF1 PORCN ZNF507 THOC5 SPRY3 POGLUT3 STK25 TTC21B RASSF2 IFFO2 UQCC1 TRIP12 SNX10 MBD6 FLOT2 LRIG2 SETDB2 NUDCD2 TMPO WDR13 ZNF420 PPP3CC SPTLC2 PAIP2 PPP1R15B PIK3CD TLR6 SSU72 PRKX STK35 KLF6 RBBP7 SEMA4B GMFG WDR11 KLHL2 PINX1 PGK1 SUSD6 RB1CC1 RGS19 TMEM135 TPD52L2 RAD51C KCTD21 TMEM184B ZNF117 PMPCA UNC13D PDLIM7 WWP2 ZNF251 PTCD2 ZFAND3 LPIN1 SSB PTPN6 ZNF138 SAP130 ZNF512 SAMM50 TALDO1 TBCEL TREM1 ZBTB25 RBM47 PITPNA TRAP1 NDEL1 SIGLEC9 TBC1D14 SLC22A1 SPI1 ZNF516 NEDD9 ZDHHC21 RALY ZNF22 POLA1 NUMB MAP3K11 S100A9 GTF2H3 PCBP2 STK39 STX3 IPMK ZBTB1 NEMP1 YTHDC2 MBP SP1 WDTC1 MTFMT SLC25A38 SKAP2 SPIN1 MRPL46 SOD1 VASP PLEKHM1 SRA1 ZDHHC7 METTL14 PPM1F SPOPL
